Paper: PMC5928603
Gene lists read by software from the paper's tables and supplementary files (Rummagene). Names were converted to human gene symbols, whatever the organism studied; row order is not kept.

Column: mmr-17-05-6227.nxml--Gene
Caption: and TRMT6. Following analysis of the network topology, eight DEGs (degree >20) were identified (**Table III**)  Eight differentially expressed genes (degree >20) in the network topologyMYCNOP2GTPBP4ACACBBYSLMYH6AATFNAT10
Genes (8): AATF, ACACB, BYSL, GTPBP4, MYC, MYH6, NAT10, NOP2
